Gene lists read by software from the paper's tables and supplementary files (Rummagene). Names were converted to human gene symbols, whatever the organism studied; row order is not kept.

Genes (6): APOL1, APOL2, APOL3, APOL4, APOL5, APOL6
Column: jciinsight-9-181238-s145.xlsx-Supp_Table_1-Unnamed_2

Paper: PMC11466179
